Paper: PMC12043976
Source: Rummagene, which extracts columns of genes from supplementary tables. Genes are given as human symbols even where the study used another organism, and not in the table's order.

Column: 41467_2025_59117_MOESM4_ESM.xlsx-ALS_risk_genes-ACSL5
Genes (73): ALS2 ANG ANXA11 ATP13A2 ATXN2 ATXN3 BICD2 BSCL2 C19orf12 CACNA1H CAV1 CCNF CHCHD10 CHMP2B CHRNA3 CYLD DAO DCTN1 DDHD1 DNAJC7 ELP3 EPHA4 ERBB4 ERLIN1 ERLIN2 EWSR1 FIG4 FUS GLE1 GLT8D1 GNE GRN HNRNPA1 HSPB1 HTT KANK1 KIF5A LGALSL LRP12 NEFH NEK1 NIPA1 OPTN PARK7 PFN1 PIKFYVE PNPLA6 PON1 PON2 PON3 PRPH RNF13 SARM1 SCFD1 SETX SIGMAR1 SOD1 SORD SPG11 SPTLC1 SQSTM1 SS18L1 SYNE1 TAF15 TARDBP TBK1 TIA1 TUBA4A UBQLN2 VAPB VCP VRK1 WDR7

Column: 41467_2025_59117_MOESM4_ESM.xlsx-ALS_risk_genes_m6A-ALS_risk_genes_with_m6A-midified
Genes (32): ATP13A2 ATXN2 BSCL2 CACNA1H CCNF CHCHD10 CHMP2B CHRNA3 CYLD DCTN1 DDHD1 DNAJC7 ELP3 EPHA4 ERBB4 FIG4 FUS GLT8D1 HNRNPA1 LGALSL LRP12 PIKFYVE RNF13 SCFD1 SOD1 SS18L1 TARDBP TBK1 TIA1 TUBA4A UBQLN2 VAPB
